Paper: PMC3519901
Source: Rummagene, which extracts columns of genes from supplementary tables. Genes are given as human symbols even where the study used another organism, and not in the table's order.

Column: pone.0051939.s004.xls-Supplementary_Table_S2-Unnamed_1
Caption: Table showing all host proteins observed as down-regulated (at 95% confidence) after infection with T1L reovirus for both 6 and 24 hpi. Proteins at the top of the lists are those identified more than one time; proteins in the bottom half are those identified only once. Table shows the individual protein z-scores found for each of the three biological replicates, as well as the average L:H ratios for all three experiments. A protein is included in this table if at least half of the biologic z-score values are ≥1.960σ (indicated by bolding; at least 95% confidence score) and there are no major disagreements between biological replicates.(XLS)  Click here for additional data file
Genes (61): CASP8, LTN1, PLOD1, VPS45, KCMF1, OTUD5, DKC1, SRRM1, PHPT1, TMCO1, TRMT1L, FKBP7, PRPS2, ROCK2, NUDT9, DUS3L, BAG6, TMED9, INTS9, TANGO6, SHPK, RNF20, LAMC1, ARPC5L, STX5, ATP5PF, SNW1, RNF14, CWC27, ARSA, ARMC9, PTPN12, XPO4, PHKA1, APBB1, NOB1, BRAT1, URM1, FKBP9, CUL4A, NME7, CHEK2, GPSM1, DHX30, POLR2B, NISCH, XPO6, VDAC1, MYO1B, SCRIB, CNOT9, STXBP2, SMG9, PLOD2, CTSC, VAMP8, SEC62, NUDT4, DCP1B, GRWD1, PTK7

Column: pone.0051939.pdf-6-Unnamed_0
Genes (9): LTF, STAT1, SCG2, OAS3, IFIT2, ISG15, BAD, PTPN12, GAPDH
